Source: Rummagene, which extracts columns of genes from supplementary tables. Genes are given as human symbols even where the study used another organism, and not in the table's order.

Genes (6): EIF4A3, FMR1, IGF2BP1, LIN28A, U2AF2, UPF1
Column: ijmsv16p0051.nxml--Name
Caption: the mechanism by which SNHG6 contributed to CRC, we performed bioinformatic analysis using StarBase v**2**  Partial Human RBP-LncRNA interactions of SNHG6 from StarBase v2.0 (target sites ≥ 5)UPF1U2AF65eIF4AIIIIGF2BP1FMRPLIN28

Paper: PMC6332483
